Paper: PMC3935318
Source: Rummagene, which extracts columns of genes from supplementary tables. Genes are given as human symbols even where the study used another organism, and not in the table's order.

Column: v1.xml-Table_2-Gene
Genes (9): MLLT6 ASTN1 MEPCE HRK DIO3 ZBTB38 PARL MAPRE2 PAWR
